Gene lists read by software from the paper's tables and supplementary files (Rummagene). Names were converted to human gene symbols, whatever the organism studied; row order is not kept.

Genes (44): ACSL1, ATM, ATP1B1, BDNF, BMPR1A, CALM3, CALML4, CCNA2, CD81, CDC7, CDK1, CHEK1, CTNNB1, DDC, DLST, E2F3, F2R, FEN1, GRB2, HSP90AA1, ITGB1, KRAS, LAPTM4B, LDHA, LPIN1, MAVS, MCM2, MYC, NDUFA12, NFKBIB, PAK4, PDE4D, PIK3R3, PLD1, PSAP, SDC4, SUMO1, TDP1, TIMP2, TP53, TRIM28, UGT2B15, VIM, WEE1
Column: NIHMS1916204-supplement-MMC6.xlsx-TableS3-Table_S5_The_normalized_expression_FPKM_of_top_downstream_effector_genes_significantly_elevated_in_SYNCRIP-deficient_cells; NIHMS1916204-supplement-MMC7.xlsx-change_of_resistant_candidates-Unnamed_1
Caption: genes (Figure 5A) with the expression changes of their downstream genes (Figure 5B and **Table S5**)

Genes (36): ABL1, AHR, AR, ARID1A, ASCL1, BRD7, CBX8, CIITA, CREBBP, CRX, CTCF, CUX1, DENND4A, ELK3, EP300, FOXA1, FOXL1, HBP1, HDAC5, HIC1, HIPK2, HOXA10, HOXD1, HSF4, KLF11, NFATC1, NFATC2, POLR1A, POU3F4, RARG, SMARCA4, SMG6, SP1, STAT3, YBX1, ZNF383
Column: NIHMS1916204-supplement-MMC4.xlsx-Top_mutated_genes-Table_S3_Mutation_frequency_of_top_mutated_driver_genes_and_their_predicted_downstream_signaling_pathways
Caption: Widely spread APOBEC-driven mutation patterns were observed in SYNCRIP-deficient cells (Figures S6A and S6B, **Table S3**)

Genes (60): ABL1, AKAP9, AR, ARHGAP5, ARID1A, ATP2B3, BCL9L, BCR, CD79A, CEBPA, CHEK2, CIITA, CNTNAP2, COL2A1, COL3A1, CREBBP, CSMD3, CTCF, CUX1, DCC, EGFR, EP300, ETNK1, FANCC, FANCE, FES, FOXA1, GLI1, IGF2BP2, KAT7, KMT2D, KNL1, LARP4B, LCP1, LRP1B, MAP3K13, MUC1, N4BP2, NFATC2, PLCG1, POLD1, POLQ, PPFIBP1, PRPF40B, PSIP1, PTPRD, RPL5, SDC4, SH2B3, SIRPA, SMARCA4, STAT3, STRN, TBL1XR1, TET1, TPM3, TRRAP, UBR5, USP44, USP9X
Column: NIHMS1916204-supplement-MMC4.xlsx-Cosmic_gene_mutations-Unnamed_11
Caption: Widely spread APOBEC-driven mutation patterns were observed in SYNCRIP-deficient cells (Figures S6A and S6B, **Table S3**)

Genes (21): ABCC4, ACSL3, ADAM7, C1orf116, CENPN, EAF2, ELL2, FKBP5, GNMT, HERC3, KLK2, KLK3, MAF, MED28, MPHOSPH9, NKX3-1, NNMT, PMEPA1, PTGER4, TMPRSS2, ZBTB10
Column: NIHMS1916204-supplement-MMC8.xlsx-TableS6-Table_S7_Downstream_gene_expression_signatures_of_the_eight_identified_resistance_driver_genes
Caption: See also Figure S8 and **Table S7**

Genes (30): ACAP2, ACSL4, ADK, CALR, CEP57, CHUK, CREBZF, CXCL5, EIF4E, ELK3, FAIM, GATM, HAUS6, KLF5, KLHL7, KRIT1, LRP12, MRS2, MTAP, RECQL, RXYLT1, SKIC3, SOAT1, STAM2, STAU1, SUCLG2, TMEM106B, TVP23B, WWP1, ZBTB11
Column: NIHMS1916204-supplement-MMC8.xlsx-TableS6-Unnamed_2
Caption: See also Figure S8 and **Table S7**

Genes (13): H2AC20, H2AC7, H2AC8, H2BC21, H2BC7, H2BC8, H2BC9, H4C2, H4C3, H4C8, MLH1, NPM1, TSPYL4
Column: NIHMS1916204-supplement-MMC8.xlsx-TableS6-Unnamed_3
Caption: See also Figure S8 and **Table S7**

Genes (30): BMP7, C9orf152, CA1, CA12, CAB39L, CLDND2, COLEC12, CYP1A2, DNASE2B, GADD45G, GALNT18, GASK1B, GDF15, HMGCS2, HTR3A, INSIG1, KLK15, KLK3, MYLK, PHLDA2, PTPRR, RPRML, S1PR3, SLC30A4, SLC7A5, SLPI, SULT2B1, SYTL2, TGM3, UTS2B
Column: NIHMS1916204-supplement-MMC8.xlsx-TableS6-Unnamed_5
Caption: See also Figure S8 and **Table S7**

Genes (28): ADGRG1, APOE, AQP4, ATP1B2, BBOX1, BCAN, CNTFR, COL1A2, COL21A1, COLEC12, CRB1, DCC, DTX4, EDNRB, JPH2, LIX1, MASP1, NELL2, NUPR1, PLP1, PRSS35, RAPGEF5, SEZ6, SLC44A5, SNCAIP, SPARCL1, SPOCK2, SRGAP3
Column: NIHMS1916204-supplement-MMC8.xlsx-TableS6-Unnamed_6
Caption: See also Figure S8 and **Table S7**

Genes (16): AR, ARID1A, BRD7, CBX8, CUX1, EP300, FOXA1, FOXL1, HDAC5, HOXA10, HSF4, KLF11, NFATC2, RARG, SMARCA4, STAT3
Column: NIHMS1916204-supplement-MMC7.xlsx-resistant_genes_and_downstream-Table_S6_The_candidates_of_mutated_resistant_driver_genes_and_their_downstream_effector_genes
Caption: (See STAR methods). Widely spread APOBEC-driven mutation patterns were observed in SYNCRIP-deficient cells (Figures **S6**)

Genes (60): ACSL1, AR, ARID1A, ATM, ATP1B1, BDNF, BMPR1A, BRD7, CALM3, CALML4, CBX8, CCNA2, CD81, CDC7, CDK1, CHEK1, CTNNB1, CUX1, DDC, DLST, E2F3, EP300, F2R, FEN1, FOXA1, FOXL1, GRB2, HDAC5, HOXA10, HSF4, HSP90AA1, ITGB1, KLF11, KRAS, LAPTM4B, LDHA, LPIN1, MAVS, MCM2, MYC, NDUFA12, NFATC2, NFKBIB, PAK4, PDE4D, PIK3R3, PLD1, PSAP, RARG, SDC4, SMARCA4, STAT3, SUMO1, TDP1, TIMP2, TP53, TRIM28, UGT2B15, VIM, WEE1
Column: NIHMS1916204-supplement-MMC7.xlsx-Library_results-Table_S6_Results_of_FACS-based_Functional_CRISPR_Screening
Caption: (See STAR methods). Widely spread APOBEC-driven mutation patterns were observed in SYNCRIP-deficient cells (Figures **S6**)

Paper: PMC10530398
